Paper: PMC8101944
Gene lists read by software from the paper's tables and supplementary files (Rummagene). Names were converted to human gene symbols, whatever the organism studied; row order is not kept.

Column: pgen.1009506.s007.xlsx-Table_S3-Table_S3_Genes_showing_uniquely_human_gene_expression_annotated_with_the_GO_term_GO_0007268_chemical_synaptic_transmission
Caption: (GO) term “chemical synaptic transmission” (GO:0007268) that annotated some of our cerebellar regDMR genes (**S3**)  Genes showing uniquely human expression in the cerebellum annotated with the GO term chemical synaptic transmission.(XLSX)  Click here for additional data file
Genes (19): SHISA9, CPLX3, MYCBPAP, CD38, CHRNA6, CCL2, WNT7A, SCTR, SLC17A6, PTGS2, IGSF11, P2RY1, CHRNA10, SLC17A8, SLC7A11, ZACN, CRHBP, HRH4, PDYN

Column: pgen.1009506.s008.xlsx-Sheet1-Gene
Caption: “chemical synaptic transmission” (GO:0007268) that annotated some of our cerebellar regDMR genes (S3 and **S4**)  Human and chimpanzee brain region-specific regDMRs annotated with GO terms.(XLSX)  Click here for additional data file
Genes (56): CELF1, PLCH1, PAQR4, PHACTR1, RNPEPL1, DLEU7, ANKS1B, CPNE6, CDK15, TRIM65, CRIP3, DMPK, HRH1, MEDAG, SLC13A4, GYPC, TRAF3IP2, GASK1B, CCDC8, LRRC8D, SDR42E1, SACK1A, FAM193A, PARVG, ACSF2, TRIM66, GP5, ST3GAL1, LPL, BNC1, KCNE3, ADAM30, CCDC102A, SELENOP, APPL2, FUT4, CHAD, LRCH1, STK33, MYLK, MYO18A, TMEM177, SLC43A3, TWIST2, MLST8, ZNF608, ADAM32, LINGO3, TCF21, NODAL, SH3BGR, SYTL1, DRD2, GSTO2, DNAH10, KREMEN2

Column: pgen.1009506.s006.xlsx-Table_S2-Unnamed_11
Caption: to the DLPFC were regulatory-associated DMRs (regDMRs; i.e., covering potential regulatory elements; see Methods; **S2 Table**)  Species and region-specific DMRs.(XLSX)  Click here for additional data file
Genes (89): LPL, ST3GAL1, PTPRN2, SYT7, PARVG, CCDC102A, BNC1, LHX9, PHACTR1, OTUD7A, TRIM66, DRD2, TCF21, SACK1A, MLST8, CPNE6, TRIM65, NOTCH1, DOCK9, LINGO3, SH3BGR, C15orf40, RNPEPL1, MYLK, WIPF3, KCNE3, VRTN, FAM193A, EGFLAM, CRTAC1, DNAH10, HYAL2, ADAM32, TWIST2, TMEM177, GP5, DLG2, SEZ6L2, DMPK, ANKS1B, CDK15, HAND2, MYO1C, LRP1, DLEU7, SLC13A4, ADAM30, BMPER, GASK1B, PRSS50, SYTL1, SHANK1, GSTO2, LRCH1, APPL2, PLCH1, NXPH4, CCDC185, GYPC, STK33, OPCML, OPLAH, FUT4, TP73, PRDM16, NODAL, CACNA1C, ZNF608, SIX3, CCDC8, LRRC8D, SDR42E1, SLC12A8, DIP2C, CRIP3, HRH1, SEMA5B, HEYL, TGFB1I1, SELENOP, TRAF3IP2, SH3PXD2A, SLC43A3, ADAMTS17, MYO18A, MYOZ3, RBPMS, PPP1R13L, ZNF385A
